Paper: PMC7923650
Source: Rummagene, which extracts columns of genes from supplementary tables. Genes are given as human symbols even where the study used another organism, and not in the table's order.

Column: 13018_2021_Article_2306.nxml--Name
Caption: Shanghai, China and utilized for qRT-PCR. The specific primer sequences are shown in Table **1**  The primer sequences for qRT-PCR in this studyForwardmiR-3612miR-650U6circ-AFF2CNPANKRD52AXLHNRNPUL1APBB2RAC1CTSBPLECCD274GAPDH
Genes (10): ANKRD52, APBB2, AXL, CD274, CNP, CTSB, GAPDH, HNRNPUL1, PLEC, RAC1
